Source: Rummagene, which extracts columns of genes from supplementary tables. Genes are given as human symbols even where the study used another organism, and not in the table's order.

Genes (16): RPS28, HTR1E, RPS25, RPS13, RPS29, RPS18, RPS19, RPS26, RPS15, RPS27, RPS16, RPS21, RPS20, PSMD1, RPS5, RPS23
Column: pntd.0010878.s017.xls-Sample_Metadata-Sample; pntd.0010878.s018.xlsx-Sample_metadata-Sample; pntd.0010878.s019.xlsx-Sample_Metadata-Sample
Caption: resistance against several classes of antibiotics, including beta-lactams, fluoroquinolones, tetracyclines, aminoglycosides, macrolides and chloramphenicol (**S10 Table**)  Gene family abundances.Relative abundances (in CPM; copies per million) of gene families computed by HUMAnN3 at community level for each sample included in this study.(XLS)  Click here for additional data file

Paper: PMC9633004
